Paper: PMC6417156
Source: Rummagene, which extracts columns of genes from supplementary tables. Genes are given as human symbols even where the study used another organism, and not in the table's order.

Column: 12920_2019_492_MOESM4_ESM.xlsx-Betweenness_centrality-Gene_protein_name
Caption: with recent studies suggesting the important role of apoptosis in the pathogenesis of lymphedema [1**4**]  Table S4. Values of betweenness centrality of nodes of lymphedema associative gene network. (XLSX 16 kb)
Genes (70): A2ML1, ABCC9, ADIPOQ, ADM, AKT1, ALG8, BCL2, BCL6, BRAF, CBL, CCBE1, CDC42, CDK5, CYP2A6, FAT4, FLT4, FOXC2, FOXL1, GATA2, GH1, GJC2, GLA, GUSB, HAL, HGF, HLA-DRB1, HLA-G, HMGB1, HNRNPH1, HRAS, HSPA2, IGH, IKBKG, IL6, INPPL1, KAT6B, KDR, KIF11, KIF7, KRAS, LBR, LEMD3, LZTR1, MAP2K1, MAP2K2, MPI, NAGA, NPPB, NRAS, NRP2, PDPN, PIEZO1, PROX1, PTEN, PTPN11, PTPN14, RAF1, RASA1, RASA2, RELN, RIT1, SHANK3, SLC35D1, SOS1, SOS2, SOX18, TSC1, TSC2, VEGFC, VEGFD

Column: 12920_2019_492_MOESM12_ESM.xlsx-Cooccurrence_in_PMC-Gene_Symbol; 12920_2019_492_MOESM8_ESM.xlsx-GO_BP-Gene_Symbol; 12920_2019_492_MOESM6_ESM.xlsx-ToppGene-GeneSymbol; 12920_2019_492_MOESM11_ESM.xlsx-Comorbidity-Gene_Symbol; 12920_2019_492_MOESM5_ESM.xlsx-Ranks-GeneSymbol; and 2 more
Caption: we performed a manual analysis of the full-text articles from PubMed Central (Additional file **12**)  Table S12. Frequency of mentioning analyzed gene names together with lymphedema in in full-text articles. (XLSX 13 kb)
Genes (53): ABL1, AKR1C3, ANGPT1, ANGPTL4, ANO6, BMPR2, CCL2, CD248, CD40, CD40LG, COL18A1, COL4A3, DAB2IP, ECSCR, FASLG, FGA, FGB, FGF21, FGG, FOXO3, GAS6, GATA2, GATA3, GPER1, HIPK1, ICAM1, IL10, IL11, IL13, IL4, ITGA4, KDR, KRIT1, MAP3K5, MAPK7, NDNF, NFE2L2, PAK4, PDCD4, PDPK1, PLCG1, PRKCI, RAMP2, RGCC, SCG2, SEMA5A, SERPINE1, TEK, TERT, THBS1, TNF, TNFAIP3, TNIP2

Column: 12920_2019_492_MOESM10_ESM.xlsx-Proteins_CTC-Protein_miRNA_name
Caption: KDR, ABL1 and TEK, presented in Table 1. Using the criterion 3 the top **10**  Table S10. Results of prioritization according to criterion 4B. (XLSX 16 kb)
Genes (47): AKR1C3, ANGPTL4, ANO6, BMPR2, CCL2, CD248, CD40, CD40LG, COL18A1, COL4A3, DAB2IP, FASLG, FGA, FGB, FGF21, FGG, FOXO3, GAS6, GATA2, GATA3, GPER1, HIPK1, ICAM1, IL10, IL11, IL13, IL4, ITGA4, KDR, KRIT1, MAP3K5, MAPK7, NDNF, PAK4, PDCD4, PDPK1, PLCG1, PRKCI, RAMP2, RGCC, SEMA5A, SERPINE1, TEK, TERT, THBS1, TNF, TNFAIP3

Column: 12920_2019_492_MOESM1_ESM.xlsx-lymphedema_genes-Gene_Symbol
Caption: The list of genes associated with lymphedema (Additional file **1**)  Table S1. Lists of genes associated with lymphedema. (XLSX 12 kb)
Genes (69): A2ML1, ABCC9, ADIPOQ, ADM, AKT1, ALG8, BCL2, BCL6, BRAF, CBL, CCBE1, CDC42, CDK5, CYP2A6, FAT4, FLT4, FOXC2, FOXL1, GATA2, GH1, GJC2, GLA, GUSB, HAL, HGF, HLA-DRB1, HLA-G, HMGB1, HNRNPH1, HRAS, HSPA2, IGH, IKBKG, IL6, INPPL1, KAT6B, KDR, KIF11, KIF7, KRAS, LBR, LEMD3, LZTR1, MAP2K1, MAP2K2, MPI, NAGA, NPPB, NRAS, NRP2, PDPN, PIEZO1, PROX1, PTEN, PTPN11, PTPN14, RAF1, RASA2, RELN, RIT1, SHANK3, SLC35D1, SOS1, SOS2, SOX18, TSC1, TSC2, VEGFC, VEGFD

Column: 12920_2019_492_MOESM14_ESM.xlsx-KDR-ObjName1; 12920_2019_492_MOESM14_ESM.xlsx-KDR-ObjName2
Caption: candidate genes, obtained by criterion 6, with the genes/proteins associated with lymphedema (Additional file **14**)  Table S14. Interactions of top 10 most promising candidate genes with genes/proteins associated with lymphedema. (XLSX 173 kb)
Genes (8): BCL2, CBL, FLT4, HGF, KDR, PTPN11, VEGFC, VEGFD

Column: 12920_2019_492_MOESM14_ESM.xlsx-TNF-ObjName1; 12920_2019_492_MOESM14_ESM.xlsx-TNF-ObjName2
Genes (13): ADM, BCL2, BRAF, CDC42, FLT4, HGF, HMGB1, IKBKG, IL6, KDR, PDPN, PTEN, TNF

Column: 12920_2019_492_MOESM14_ESM.xlsx-TEK-ObjName2
Genes (4): CBL, FOXC2, IKBKG, TEK

Column: 12920_2019_492_MOESM14_ESM.xlsx-BMPR2-ObjName1
Genes (4): BMPR2, HGF, IL6, VEGFC

Column: 12920_2019_492_MOESM14_ESM.xlsx-BMPR2-ObjName2
Genes (5): BMPR2, FOXL1, HGF, IL6, VEGFC

Column: 12920_2019_492_MOESM14_ESM.xlsx-SERPINE1-ObjName1; 12920_2019_492_MOESM14_ESM.xlsx-SERPINE1-ObjName2
Genes (4): HGF, HMGB1, IL6, SERPINE1

Column: 12920_2019_492_MOESM14_ESM.xlsx-CCL2-ObjName1; 12920_2019_492_MOESM14_ESM.xlsx-CCL2-ObjName2
Genes (5): CCL2, CDC42, HGF, IL6, TSC2

Column: 12920_2019_492_MOESM14_ESM.xlsx-ABL1-ObjName1
Genes (7): ABL1, CBL, IL6, INPPL1, PTPN11, SOS1, SOS2

Column: 12920_2019_492_MOESM14_ESM.xlsx-ABL1-ObjName2
Genes (7): ABL1, CBL, CDK5, IL6, PTPN11, SOS1, SOS2
